Paper: PMC6071634
Source: Rummagene, which extracts columns of genes from supplementary tables. Genes are given as human symbols even where the study used another organism, and not in the table's order.

Column: supp_gr.231951.117_Supplemental_Table_S6.xlsx-S6_Base_Hotspot_list-Supplementary_Table_6_List_of_base-level_hotspots_shared_by_3_samples_at_donor_and_acceptor_sites
Caption: Supplemental Material
Genes (27): STRBP, CREB3L3, LRRC1, PHF10, KANSL1, FUBP1, MRE11, TP53, PTEN, KDM6A, STK11, ARID1A, SETD2, GTF3C2, PIK3R1, ALB, PIGN, NF1, B2M, TAPT1, GATA3, MET, CUL3, MIEN1, CDKN2A, RB1, RIOK3

Column: supp_gr.231951.117_Supplemental_Table_S7.xlsx-S7_SS_Hotspot_list-Supplementary_Table_7_List_of_splice_site_SS_-level_hotspots_shared_by_5_samples_at_donor_and_acceptor_sites
Caption: Supplemental Material
Genes (13): MET, KANSL1, GATA3, NF1, PTEN, PIK3R1, STK11, TP53, MIEN1, VHL, TAPT1, B2M, CDKN2A

Column: supp_gr.231951.117_Supplemental_Table_S5.xlsx-S5_SF_Splice-Unnamed_1
Caption: Supplemental Material
Genes (552): HIGD2A, HGS, MRPL19, ARAP1, FARP2, HPRT1, RGS12, CCT4, CTU2, SIRT2, PLEKHG3, FASN, RNF20, RPL8, KRT4, ZC3H11A, FXR1, DIP2A, PABPC4, ZC2HC1A, DHX8, CCT6A, ASS1, MYO1E, NOL11, USP47, INTS1, TRAF7, RPL4, PUS1, GPR143, DTNBP1, FBXW5, INTS11, NDUFAF3, ATP5MC2, PMEL, EEF1A1, RPS27, COMT, ISOC1, SSR3, DPP3, TPCN2, CNIH3, TMEM214, KIF25, RGL2, C6orf89, PARD3, MECP2, WDR26, TIMM17B, BCAM, PRPF19, HDAC10, HSPBP1, CEBPZ, BIRC6, LETM1, YIF1A, BIRC5, FDPS, LAMB2, COPS2, CUL1, VPS4A, KLHL42, NPTX2, AP5Z1, ATP13A2, EIF4A2, NDUFV1, PEX2, DGCR2, E2F4, NOP58, ATG5, UBTF, RABGGTA, LDB1, SRP14, C1D, AMBRA1, LAPTM4B, RHOT2, PWP2, NOP14, RPL10A, ATP5F1B, RNASEH2A, PPP6R3, SEC24B, TAP2, NPEPL1, PAXBP1, UQCRH, SPTAN1, ACYP2, MFAP3L, HES6, ESRRA, KIFC1, THRA, ADAR, CLTC, LONP1, DROSHA, GGCX, LIMK1, ATP5F1A, ARL1, FBH1, OGDHL, MRPS30, CAPN1, AGPAT2, DLST, ARIH1, SPAG7, BAG6, ALKBH6, GSTK1, SAP30BP, PTTG1IP, VPS35L, KDSR, EXOC7, DHX30, PTPRJ, PIGQ, HIGD1A, NDUFB8, MAPK8IP2, ENO1, ZDHHC5, TRIM3, GBGT1, VPS51, WASHC5, MAPK9, HMCES, ALG6, DGKA, CDK16, MAGT1, SCEL, TBC1D15, AMDHD2, AKT2, KNSTRN, TEX30, KDM3A, GPAA1, PKN1, CCNC, MAPK14, RSRC2, MGAT4B, C1orf35, HERPUD1, POLM, HADHA, DGAT1, ELP6, INTS9, RAB12, SPTLC1, PSMB1, CLUH, PPP2R5D, STIM1, RANGAP1, RALGDS, ARMC9, KIAA0319L, SLC35F5, DAP3, PCLAF, C12orf76, CCZ1B, CAB39, CTDNEP1, COL1A2, TSPAN4, LRPPRC, IGSF8, VTA1, H3-3A, TROAP, EEF1D, ERGIC1, SNX17, UTP4, RAB34, GALNT11, RDX, ZMYM2, NASP, BBS2, UBXN4, IRGM, SHC1, ARMH1, NDUFS3, PA2G4, SLC5A12, IRAK1, MAP1S, NELFCD, ALG3, GALNT3, CAPN3, SRRM2, HDAC5, RAB5IF, KRIT1, MED12, UBXN11, LARP1, WWP1, PAK4, ERGIC3, FUBP3, ARHGAP33, EMC2, CCND1, EIF3H, AUP1, HSPA4, ADD1, PIMREG, R3HCC1, CDK20, GIGYF2, FEZ2, FAM174C, TXNIP, PACS2, SLU7, NUDT14, IARS1, ACAA1, PNPLA2, RPS19, RAB1A, RPL27A, MTCH1, HS1BP3, SLC2A11, AP4M1, MECR, DRAM2, CTPS2, EML3, NPEPPS, COL18A1, GLYR1, CUEDC2, CBY1, CCT8, GLUD1, XAB2, TPR, SLC11A2, RHOBTB3, ERP29, EXOSC7, EI24, LSG1, MCM3, FAR2, ULK3, NUP98, PDCD6, STK24, ZFYVE27, LRIG1, UROD, UBP1, CEP290, RPS4X, EIF1B, LGALS8, TPP1, RAB4A, STK32C, CAST, TMEM63A, CHURC1, CSNK1D, CSNK2A2, TCERG1, BRF1, MCM7, SEC22A, GPBP1L1, CDK2, NOB1, RNF214, FAM234A, TRMT1, SIRPA, RBM17, ZSWIM7, MRPS26, AKAP8L, CTSA, CCDC61, SCAF1, EIF2B2, PHF12, PLTP, CHRNA9, CC2D1A, ABRACL, POGZ, ATPAF1, ERGIC2, NPRL3, ITGAE, CYP39A1, TNFRSF14, TBC1D22A, LAMA5, SEC31A, MCM3AP, PLXNB2, SND1, DECR1, UBE2V2, KATNB1, SCAF11, WASL, NPLOC4, PIEZO1, SUPT4H1, MRPL40, JMJD8, WTAP, PAICS, SWAP70, PPP1CC, PSMA7, VEGFB, ACAA2, IQCK, UMPS, LRCH4, RPF2, MRPL3, ANKHD1, MAP2K5, SF3B1, R3HDM2, TBC1D17, ZMIZ2, KCTD1, CS, ZGPAT, YWHAB, FZR1, IL17RC, MORN2, SMARCA5, NONO, PLPBP, ATG2A, UQCRC1, TESK1, SF3B3, TIGD6, HMG20B, MOB3B, ZFAND2B, KDM5C, NMRAL1, UNC93B1, STAT5B, MRPS10, NAT10, CUL4A, TM9SF2, TTK, UTRN, FOXN4, DDX3X, RNH1, EMID1, TRAK2, NEO1, GPX1, GSTT1, RBM23, GSTZ1, FURIN, ATPAF2, PTP4A2, MLH3, TMEM87A, HAUS1, PDS5A, SPATA24, KIF5B, SEPTIN8, GALK2, UBA1, APOO, BAIAP2L1, SLC25A12, MFGE8, KDM4A, RPL9, RNF31, MVB12B, WDR48, ZNF277, ATF6B, FIG4, PRRC2A, BNIP3, EFTUD2, MEGF8, ZRANB1, TRAPPC6A, MED21, DBNL, RPS3, ASCC1, STRIP1, ZNF638, DGKZ, MRPS27, FCSK, RPSA, GORASP1, TMEM259, CD81, FCGRT, UNG, STX10, DDX27, SRPRA, CANX, CDC25B, SPACA6, DXO, SART3, HSD17B8, LMBRD1, RUVBL2, SDC3, SEH1L, VPS33A, SHKBP1, DDX42, CAPRIN1, EIF3E, TMEM198, ABCF1, SLC27A3, CRTAC1, RBPJ, SMARCA1, ABCB8, ANKS3, MYO5A, APCDD1L, MIA3, FN3K, AKR1A1, TPP2, UFC1, STRA6, CCT2, PLD3, DDX46, GPS1, TNFRSF18, GPI, UCHL1, CSDE1, RPL3, USP48, METTL22, CIZ1, NUDT3, USP39, SF3A2, HEBP2, DHX38, GTF2F2, PTK7, RANBP1, PCF11, GBF1, DMTN, DZIP1, RPL7A, RNPEPL1, ALAD, MRPL22, ARRDC3, NSMCE1, EIF2S3, ZNF598, SLTM, CDK1, MEGF6, GTF2H1, BECN1, MRPL44, GUK1, ABCF2, GOLGA2, RTF1, TAF15, RIC8A, CLASRP, ZNF428, ATP8B2, SSRP1, PSMA6, PRKDC, OS9, CYB561, MGST3, NOL7, GDI1, ANAPC15, MSMO1, MPRIP, AARS1, MAT2B, RXYLT1, HMGA2, TATDN1, AP1M1, GTF2IRD1, PTPRF, ATP6V1H, STARD3, HCFC1, RNF40, DOCK6, DOC2B, MUL1, LAMC1, SEC24C, VARS2, PRICKLE3, AQP5
